Paper: PMC4977032
Gene lists read by software from the paper's tables and supplementary files (Rummagene). Names were converted to human gene symbols, whatever the organism studied; row order is not kept.

Column: EHP237.nxml--Outcome
Caption: based on fold change over control with a p-value < 0.01. Appendix 2 and **Table 3**  Top five up-regulated and top five down-regulated genes ranked by magnitude of fold change over control at 24 hr post-damage induction.aGene87.219Prg4ROBO3MMP15CA6–73.599HPDIO3SLCO2B1CYP2F1
Genes (7): CXCL3, DSC1, EGR4, FRY, HCAR2, HPGD, PLCH2

Column: EHP237.nxml--KBrO
Genes (7): BLNK, CYP2F1, HP, PTPN22, ROBO3, SLCO2B1, VIT

Column: EHP237.nxml--Unnamed_4
Genes (7): CA6, CYP2F1, DIO3, HP, MMP15, ROBO3, SLCO2B1
